Gene lists read by software from the paper's tables and supplementary files (Rummagene). Names were converted to human gene symbols, whatever the organism studied; row order is not kept.

Genes (33): ART3, ATF7IP2, BTNL9, CCL2, CD2, CLEC11A, CNKSR2, DGKG, DRGX, DYDC2, FCRLA, GAL, GALNT14, GCG, IDO1, KCNK13, KDR, KIF5C, LRRC36, LYZL4, MYB, NRIP3, NUP210, PALMD, S100B, SLAMF9, SLC2A5, SLCO2B1, SNCAIP, TMEM163, TPTE, TREM1, ZNF300
Column: 10549_2021_Article_6127.nxml--Ensembl_ID
Caption: The development and characterization of palbociclib-resistant, 23**1**  Top 20 up-regulated and down-regulated genes between 231/pS and 231/pR ranked by p-value (pval ≤ 0.05; qval ≤ 0.05; |log2FC|≥ 1)Up-regulatedENSG00000058866ENSG00000079393ENSG00000099260ENSG00000105472ENSG00000108691ENSG00000115263ENSG00000124731ENSG00000131203ENSG00000132185ENSG00000133665ENSG00000137491ENSG00000142583ENSG00000145908ENSG00000152315ENSG00000156219ENSG00000157093ENSG00000160307ENSG00000162723ENSG00000165606ENSG00000165810Down-regulatedENSG00000069482ENSG00000116824ENSG00000174899ENSG00000236816ENSG00000271620ENSG00000274391ENSG00000064692ENSG00000149970ENSG00000238266ENSG00000118513ENSG00000128052ENSG00000132182ENSG00000158089ENSG00000152128ENSG00000175352ENSG00000159708ENSG00000168280ENSG00000166669ENSG00000177359ENSG00000249628

Paper: PMC8019424
